Paper: PMC6378284
Source: Rummagene, which extracts columns of genes from supplementary tables. Genes are given as human symbols even where the study used another organism, and not in the table's order.

Column: fonc-09-00060.nxml--Mammals
Genes (9): FRMD6, LATS1, MAP4K4, MST1, NF2, SAV1, VGLL4, WWC1, YAP1
